Gene lists read by software from the paper's tables and supplementary files (Rummagene). Names were converted to human gene symbols, whatever the organism studied; row order is not kept.

Genes (67): ACTR10, AFTPH, AKAP10, AMD1, ASAP1, ATF7IP, ATP7A, BAZ1B, BPTF, BRAP, CACUL1, CALD1, CCDC7, CD99L2, CDC42BPB, CLNS1A, CLTA, COX5A, CTCF, DDI2, EEF1AKMT1, EFCAB13, EIF4G3, EMSY, FAM110B, FAM185A, FGD4, FIP1L1, GCC2, INO80, IQGAP2, ITGB3BP, LCOR, LIN54, MAP2K4, MCF2L2, ME2, MND1, NEK4, NNT, NRDC, NUP153, PCM1, PDZD8, PTPN12, RAP1B, RASA1, REL, RO60, RSF1, SLC24A3, SMARCA5, SMARCB1, SMC1A, SRSF1, SSH2, SUSD1, SUZ12, TAOK1, TBC1D1, TLK1, TLK2, TNRC6C, TPM4, TXNDC16, UBAP2, UIMC1
Column: Table_8.xlsx-down_Sepsis_vs_Pneumonia-Unnamed_26
Caption: Click here for additional data file

Genes (136): AARS1, ACAP2, ACTR10, ACTR6, AFTPH, AKAP10, AMD1, APLF, ARHGEF12, ASAP1, ASH2L, ATF7IP, ATP7A, CALD1, CCAR1, CCDC66, CCDC7, CD99L2, CDK8, CHD6, CLIP1, CLNS1A, CNN2, CNOT10, CNST, COX5A, DAAM1, DDI2, DNAJC6, EEF1AKMT1, EFCAB11, EFCAB13, EIF4G3, EMSY, EPSTI1, ERP44, FAM114A1, FAM13B, FAM185A, FGD4, FIP1L1, FLACC1, GCC2, GLG1, GNB1, HACD1, HAUS1, INO80, IQGAP2, KMT2C, LARP1B, LARP4, LCOR, LMBR1, MAN1A2, MCF2L2, MLLT10, MND1, N4BP2L2, NCKAP1, NCOA2, NEK4, NFAT5, NFE2L2, NFX1, NNT, NRIP1, NUP153, NUP98, PAFAH1B2, PAK1IP1, PCMTD1, PCYT1A, PDXDC1, PHACTR3, PHC3, PHF14, PIP4K2A, PKN2, PNN, PPP6R3, PTPN12, QTMAN, RAB21, RAB6A, RABGAP1, RAP1B, RBL1, RDX, REL, RMC1, ROCK2, RSF1, RTN4, SCLT1, SEC11A, SENP6, SLC35E2B, SLF1, SMARCA5, SMARCC1, SMC1A, SOX6, SSH2, SUSD1, SUZ12, SWT1, TAOK1, TAX1BP1, TBC1D1, TLK1, TLK2, TNRC6C, TPM4, TRAPPC6B, TRIM33, TRNT1, TTC1, TXLNA, TXNDC16, UBAP2, UBAP2L, UBE2K, UBE2Q2, UBXN4, UBXN7, USP25, USP48, UXS1, VCL, VPS13A, WDR37, XRN1, YPEL2, ZC3H7B, ZMYM4
Column: Table_6.xlsx-down_Sepsis_vs_Con-Unnamed_26
Caption: Click here for additional data file

Genes (54): ABCC4, ARFGEF1, ARHGEF12, BOLA2, CCDC77, CHMP4A, CLNK, CPQ, CTIF, DENND4A, DLG1, DPF3, EFCAB13, EIF4E3, ERC2, FBXO9, FHOD3, GATAD2A, GOLGA6L2, GSDMC, HVCN1, IL19, KCNH1, KIF20B, LAMC1, LEKR1, LIMK2, LIN52, MARCHF1, MGST1, MPHOSPH9, MTREX, NAALADL2, NEXN, NFASC, PDE5A, PEX14, PLA2G12B, PPIG, PUS7, RGS7, RICTOR, SCAF8, SETD2, STAP2, TCEANC2, THRB, THSD7B, UBE3B, VRK2, WTAP, ZEB2, ZNF148, ZNF346
Column: Table_7.xlsx-up_Sepsis_vs_Pneumonia-Unnamed_26
Caption: Click here for additional data file

Genes (133): ABCC4, ABI1, ACTR3B, ANGPT2, AP1B1, ATF7IP, ATP9A, BOLA2, BPIFB2, CAMTA1, CCDC198, CCNY, CDC14B, CELF2, CEP57, CHD9, CLDN16, CLIP1, CLNK, COL4A4, CPQ, CTIF, CTNNA2, DENND4C, DGKG, DHX29, DLG1, DNAJC1, DNM3, DNMT1, DPF3, EIF2B5, EIF4E3, EIF4G3, EPHB1, EPS8, ERC2, ETFA, FAM163A, FANCD2, FGD4, FHIT, FHOD3, FIP1L1, FKBP5, FRAS1, GABBR2, GABRB3, GALNT1, GALNT14, GALNT18, GOLGA6L2, GPC6, GRIN2A, GRM7, GSDMC, H2AZ2, HLA-C, HS6ST3, HVCN1, IL19, IL2RA, ITGAE, ITPR2, KALRN, KANSL2, KASH5, KCNH1, KCTD2, KIFAP3, KLHDC1, L3HYPDH, LAMC1, LEKR1, LIMK2, LIN52, LRMDA, LSAMP, LTBP1, LZIC, MAP4K4, MARCHF1, MGST1, MIB1, MPHOSPH9, MTREX, MUC4, MYO9B, NCOR1, NFASC, PDE4D, PDE8B, PEX14, PHC3, PLA2G12B, PLCL2, POLE2, PPIG, RAB3D, RABEP1, RASA2, RGS7, RICTOR, RNGTT, RPS6KA2, SACM1L, SCAF8, SCARA3, SEPTIN6, SMCHD1, SP2, SPIRE1, SSH2, STAP2, SUSD1, TCEANC2, TESC, THRB, THSD7B, TJP1, TLK1, TLN1, TLN2, TNRC6C, TRAPPC9, TRIM44, UBE3B, UGP2, USP34, VASP, WFIKKN2, ZNF496, ZNF512
Column: Table_5.xlsx-up_Sepsis_vs_Con-Unnamed_26
Caption: Click here for additional data file

Paper: PMC10008927
